Paper: PMC11925522
Gene lists read by software from the paper's tables and supplementary files (Rummagene). Names were converted to human gene symbols, whatever the organism studied; row order is not kept.

Column: mmc1.docx-2-Unnamed_0
Genes (7): IL6, IL4, IL10, IL17A, TNF, IL5, IL13
